Source: Rummagene, which extracts columns of genes from supplementary tables. Genes are given as human symbols even where the study used another organism, and not in the table's order.

Genes (34): CD209, CD46, CSF2RB, IFI44L, IFNA1, IFNA10, IFNA21, IFNA8, IKBKE, IL12B, IL18, IL1R2, IL1RN, IL2RB, IL4, IL6, IL6ST, IL7R, MAP3K7, MAVS, OAS1, RARB, RIGI, RXRA, SLAMF1, TLR2, TLR3, TLR4, TLR5, TLR7, TNF, TRAF6, TRIM25, TRIM5
Column: SJI-97-e13266-s003.docx-0-Table_S1_Significant_not_replicated_associations_with_measles_specific_humoral_vaccine_response

Genes (22): AEN, BTN2A1, CD209, IL10RA, IL2RA, IL2RB, IL4, IL4R, IL6, LTA, MOG, NECTIN1, NECTIN2, NECTIN3, OAS2, PVR, RARB, RIGI, TMEM50B, TNF, TRIM22, TRIM5
Column: SJI-97-e13266-s002.docx-0-Table_S2_Significant_not_replicated_associations_with_rubella_specific_humoral_vaccine_response

Paper: PMC13721776
